Gene lists read by software from the paper's tables and supplementary files (Rummagene). Names were converted to human gene symbols, whatever the organism studied; row order is not kept.

Genes (16): ABCB1 ALDH1A1 CYP19A1 CYP2B6 DPYD ESR1 ESR2 FANCD2 GSTP1 MPO NCOR1 RRM1 SLCO1B3 SULT1A1 TCL1A UGT2B15
Column: v1.xml-Table_1-Variant_Genes

Paper: PMC3660522
